Paper: PMC5460504
Source: Rummagene, which extracts columns of genes from supplementary tables. Genes are given as human symbols even where the study used another organism, and not in the table's order.

Column: 13058_2017_855_MOESM10_ESM.xlsx-Sheet1-Unnamed_1
Caption: mean signal of the corresponding peptide from four non-tumorigenic breast cell lines (Additional file **10**)  Table S6. Complete kinome data for all peptide substrates and all breast cell lines evaluated. Fold change is given for the phosphorylation of each peptide substrate, relative to the mean of four non-tumorigenic breast cell lines (184B5, MCF10A, MCF10F, MCF12A). Site refers to the amino acid residue in the human protein. (XLSX 443 kb)
Genes (38): JAK1, TLR6, NUAK1, CDK1, LY9, STAT3, CDK7, TRIM36, MAPK8, SLC6A4, PTK2, LAMP3, SHC1, SUCLA2, MARK2, LTF, ATP12A, FLT4, IGFBP5, BRAF, MAPKAPK5, TNFRSF19, PYGL, SDHA, PGK1, FLRT3, TRAF6, MAPK6, FGFR1, PPP2R5D, PPP1R12A, PGM2, STAM2, PROS1, PGM2L1, PTEN, FKBP5, CSK

Column: 13058_2017_855_MOESM9_ESM.xlsx-Upregulated_Transcription-Query_description
Caption: in this panel of breast cancer cell lines. The array consisted of 15-mer peptides (12**9**)  Table S5. Kinome peptide list. List of protein substrates from which peptides were derived, the 15-mer peptide sequence, and the specific amino acid(s) with phosphorylation that was detected if phosphorylated by a kinase from the cell lysate. The amino acid phosphorylation site numbering is for the human protein although some of the phosphorylations were originally identified at the equivalent sites in other species. (XLSX 106 kb)
Genes (14): KIF15, PROS1, MMP8, USP30, MCEMP1, SLC27A3, CRISP3, SLC35G2, ANXA3, GADD45A, FKBP5, FBXW12, USH1C, ARG1

Column: 13058_2017_855_MOESM9_ESM.xlsx-Downregulated_Transcription-PROTEIN
Genes (16): LEF1, TRAT1, PRF1, LAT, DYRK2, TC2N, MS4A1, CD3G, GZMA, CD3D, PTPRCAP, TESPA1, LY9, CD160, CCR5, CD5
